Paper: PMC4626158
Gene lists read by software from the paper's tables and supplementary files (Rummagene). Names were converted to human gene symbols, whatever the organism studied; row order is not kept.

Column: mmr-12-05-6405.nxml--Cytidine_deaminases
Caption: have been identified to exert varying levels of activity against HBV under experimental conditions (**Table I**)  Reported hyperediting and restriction activity of AID/APOBECs against HBV DNAAIDA1A2A3AA3BA3CA3DEA3FA3GA3H
Genes (7): AICDA APOBEC3B APOBEC3C APOBEC3D APOBEC3F APOBEC3G APOBEC3H
